Source: Rummagene, which extracts columns of genes from supplementary tables. Genes are given as human symbols even where the study used another organism, and not in the table's order.

Genes (1636): A2M, AADACL4, AADAT, ABCA10, ABCA4, ABCA5, ABCA8, ABCC3, ABCC4, ABCC6, ABCG1, ABHD13, ABHD16B, ABI3BP, ABLIM1, ABTB2, ABTB3, ACAT2, ACKR3, ACOX2, ACSL1, ACSM3, ACSS2, ACSS3, ADA2, ADAM19, ADAM28, ADAMTS15, ADAMTS16, ADAMTS2, ADAMTS3, ADAMTS4, ADAMTS6, ADAMTS9, ADAP1, ADARB2, ADCY4, ADCY7, ADGRA1, ADGRA2, ADGRB1, ADGRB2, ADGRB3, ADGRD1, ADGRE2, ADGRF3, ADGRL2, ADORA1, ADORA2A, ADPRHL1, ADRA1A, AEN, AFM, AHRR, AHSG, AJM1, AK5, AK7, AKAP12, AKR1B1, AKR1C8, AKT3, ALDH1A3, ALDH2, ALKBH3, ALOX12, ALPK2, ALPL, ALX3, ALX4, AMBRA1, AMOT, ANG, ANGPT1, ANGPTL2, ANK1, ANK3, ANKEF1, ANKH, ANKRD1, ANKRD24, ANKRD29, ANKRD30BL, ANKRD6, ANKS6, ANO1, ANO5, ANOS1, ANTXR2, ANXA3, AOPEP, AOX1, AP3B2, APBA2, APBB2, API5, APIP, APLP1, APOBEC3B, APOBEC3D, APOBEC3G, ARFGAP2, ARHGAP15, ARHGAP20, ARHGAP26, ARHGAP29, ARHGAP30, ARHGAP31, ARHGAP42, ARHGEF10L, ARHGEF28, ARHGEF3, ARHGEF9, ARID5A, ARK2C, ARL14EP, ARL4C, ARMCX2, ARRDC4, ARSD, ARSI, ARSJ, ASB11, ASL, ASTN1, ATF7-NPFF, ATG13, ATP1B2, ATP2A1, ATP2A3, ATP2B3, ATP2B4, ATP7B, AUTS2, B3GALT1, B3GALT2, B3GALT5, B3GNT2, BAALC, BACE2, BACH2, BAIAP3, BARX1, BCHE, BCL11A, BCL2L15, BDH1, BDKRB2, BDNF, BEND4, BEND5, BEND6, BEND7, BEX2, BGN, BHLHE40, BICC1, BIVM, BMAL1, BMP5, BMP6, BMP7, BMPR1B, BNC1, BNC2, BOC, BORA, BRINP3, BRME1, BSCL2, BSN, BST2, BTBD17, BTD, BTG2, BTN3A1, BTN3A2, BTN3A3, C11orf96, C16orf95, C1QL2, C1QL4, C1R, C1RL, C1orf115, C1orf21, C1orf94, C2, C22orf42, C2CD4A, C6, C7, C8orf33, C8orf88, CA12, CA14, CA5B, CABLES1, CACNA1B, CACNA1C, CACNA1G, CACNA1I, CACNG5, CACNG6, CACNG8, CADM2, CALD1, CALY, CAPN14, CAPN6, CAPS2, CARD11, CARD6, CARNS1, CARS2, CAT, CAVIN3, CAVIN4, CBFA2T3, CBLN2, CCDC136, CCDC144A, CCDC149, CCDC181, CCDC183, CCDC184, CCDC3, CCDC33, CCDC34, CCDC80, CCDC86, CCK, CCL2, CCL28, CCNJ, CCZ1B, CD1D, CD24, CD247, CD302, CD55, CD68, CD7, CD70, CD82, CD99, CDADC1, CDC16, CDC42EP1, CDCA7L, CDH10, CDH18, CDH2, CDH6, CDK18, CDKL2, CDKL5, CEACAM19, CEACAM6, CECR2, CELF1, CELF3, CELSR1, CENPVL1, CENPVL3, CEP126, CER1, CERKL, CES4A, CFAP46, CFAP69, CFAP95, CFI, CGNL1, CHAMP1, CHCHD7, CHD7, CHGA, CHGB, CHIC2, CHMP4C, CHN1, CHRDL2, CHRM2, CHRNA4, CHRNA7, CHRNA9, CHRNB2, CHST15, CHST2, CIMAP1B, CKMT1A, CKMT1B, CLDN1, CLDN7, CLEC11A, CLEC2L, CLGN, CLIC3, CLUL1, CLYBL, CMBL, CNKSR2, CNMD, CNTN1, CNTN3, CNTN5, CNTN6, CNTNAP2, COG3, COL19A1, COL1A1, COL1A2, COL25A1, COL27A1, COL4A1, COL4A2, COL4A5, COL6A3, COL7A1, CORO2A, CPAMD8, CPB2, CPE, CPLX1, CPLX2, CPLX3, CPNE2, CPNE4, CPNE5, CPPED1, CPQ, CPS1, CRABP1, CRABP2, CRACD, CRIM1, CRISPLD1, CRMP1, CROT, CRY2, CRYAB, CRYBG3, CSDC2, CSMD2, CSMD3, CSNK2A3, CSPG4, CSPG5, CSRP2, CST6, CSTF3, CSTPP1, CTDSPL, CTIF, CTSH, CTSS, CUL4A, CUX1, CX3CL1, CXADR, CXCL10, CXCL12, CXCL14, CXCL8, CXCR4, CXXC4, CYB5R2, CYBA, CYBRD1, CYFIP1, CYP19A1, CYP26B1, CYP27A1, CYP2U1, CYTL1, DAAM2, DAB2, DACT1, DAPL1, DAW1, DCBLD1, DCDC1, DCLK1, DCN, DCUN1D2, DDIT4L, DDO, DDX60L, DENND1B, DENND2B, DENND2C, DENND2D, DENND5B, DEPDC7, DEPP1, DGKH, DGKZ, DHCR24, DHRS2, DHRS7, DHX58, DIAPH2, DIS3, DISP1, DKK1, DKK2, DKK3, DKKL1, DLG3, DMBX1, DMD, DNAH14, DNAH9, DNAI3, DNAJA4, DNAJB13, DNAJC15, DNAJC22, DNAJC24, DNAJC5G, DNASE1L1, DNASE2B, DOC2A, DOCK10, DOCK11, DOCK9, DOK6, DPF1, DPYSL3, DPYSL5, DRAM1, DRAXIN, DRC10, DRD1, DRD2, DRD4, DSP, DTX1, DTX4, DUSP4, DUSP8, DYNC1I1, DZIP1, EBF1, EBF3, EBI3, ECEL1, ECHDC2, EDARADD, EDIL3, EDNRB, EEF1A2, EFEMP1, EFNA5, EFNB2, EGFR, EGR4, EHD3, EHHADH, EIF1AX, EIF3M, EIF4E3, ELAPOR2, ELAVL3, ELP4, EMB, EMCN, EMID1, EMILIN1, EMILIN3, ENC1, ENDOD1, ENDOU, ENOX1, ENPP1, ENPP3, ENTPD3, ENTPD8, EPHA2, EPHA5, EPHB2, EPSTI1, ERBB3, ERC2, ERRFI1, ESD, ETNPPL, ETS1, EVA1A, EVI2A, EVL, EVX2, EXT2, EYA4, F11, F2RL2, F7, FAIM, FAM107B, FAM110B, FAM110C, FAM110D, FAM114A1, FAM117B, FAM124A, FAM131B, FAM131C, FAM149A, FAM167A, FAM171A1, FAM221A, FAM241B, FAM89A, FAT1, FBLIM1, FBLL1, FBLN2, FBLN5, FBN1, FBN2, FBXL17, FBXL3, FBXL7, FBXL8, FBXO3, FBXO32, FCGBP, FCGR2A, FCGRT, FCHSD1, FERMT1, FEV, FFAR3, FGF1, FGF18, FGFBP2, FGFR2, FHAD1, FHDC1, FHL2, FIBIN, FILIP1, FILIP1L, FJX1, FKBP5, FLNC, FLT1, FLT4, FMN1, FMNL1, FMNL2, FNDC10, FNDC11, FNDC4, FNIP2, FOLH1, FOXA1, FOXC1, FOXC2, FOXD3, FOXO1, FREM2, FRG2, FRK, FRMD3, FRMD6, FRZB, FSTL4, FSTL5, FUT9, FXYD5, FYN, FZD6, GABRA4, GABRB1, GAD2, GADL1, GALNT1, GALNT12, GALNT14, GALNT18, GALNT3, GAP43, GAREM2, GAS2, GAS7, GASK1A, GATA3, GATM, GBP3, GC, GCA, GCNT4, GCOM1, GDAP1, GDF10, GDNF, GFI1, GFOD1, GGACT, GHDC, GIMAP1, GIMAP2, GIPR, GJA3, GK, GKAP1, GLB1L2, GLI1, GLI2, GLIPR2, GLT8D2, GLYATL2, GM2A, GMNC, GMPR, GNA14, GNG2, GNG4, GOLGA6L4, GOLGA7B, GOLGA8A, GOLIM4, GPAT3, GPATCH4, GPC4, GPC6, GPHN, GPM6B, GPR174, GPR176, GPR27, GPR37, GPR63, GPRC5C, GPX3, GRIA2, GRID2, GRIK1, GRIK4, GRIN2C, GRIP1, GRP, GRTP1, GSDME, GSG1L, GSN, GTF2F2, GUCY1A2, GZMM, HAAO, HACD1, HAPLN1, HARBI1, HBEGF, HBQ1, HCAR2, HCAR3, HCN2, HDAC11, HDGFL3, HEBP2, HECW1, HECW2, HES7, HEYL, HHAT, HIVEP2, HIVEP3, HKDC1, HLA-DPB1, HLF, HMGCR, HMGN5, HMOX1, HNRNPA1L2, HOXB8, HOXB9, HOXD1, HR, HRK, HRNR, HS6ST2, HS6ST3, HSD17B14, HSD17B2, HSD17B7, HSF4, HTRA3, HYAL1, ICAM1, ICAM2, ICAM5, ID1, IFI30, IFI6, IFIH1, IFIT1, IFTAP, IGDCC4, IGF1R, IGFBP2, IGFBP3, IGFBP7, IGFN1, IGSF9, IGSF9B, IKZF1, IL15RA, IL1A, IL1B, IL22RA1, IL31RA, IL32, IL33, IMMP1L, INA, INKA1, INPP4B, INSRR, INSYN1, IRAK3, IRF1, IRX3, ISYNA1, ITGA1, ITGA3, ITGA4, ITGA7, ITGA8, ITGA9, ITGB8, ITGBL1, ITPKA, ITPR2, ITPRID1, ITPRIP, JADE2, JAG1, JAM2, JPH2, JPH3, KANK1, KANK3, KANK4, KBTBD4, KBTBD8, KCNA2, KCNA3, KCNC1, KCND1, KCNE3, KCNF1, KCNG3, KCNH2, KCNIP3, KCNMA1, KCNN3, KCNQ3, KCNRG, KCNS3, KCNT2, KCNV1, KCTD12, KDELR3, KDM6A, KHDRBS3, KIAA0319, KIAA1671, KIF18A, KIF21B, KIF6, KIRREL2, KIT, KLF5, KLHDC8A, KLHL14, KLK1, KMO, KREMEN1, KRT17, KRT8, KRT80, KRTAP4-1, KSR1, LACC1, LAMA3, LAMA4, LANCL3, LARGE2, LBHD1, LCA5, LCN12, LCNL1, LCP1, LDLRAD3, LEF1, LEMD1, LGALS9, LGR4, LGR5, LHFPL2, LIF, LIG4, LIMCH1, LIN28B, LIN7B, LIN7C, LIPC, LIPE, LIPG, LMBRD1, LMO2, LMO3, LNPEP, LONRF2, LOX, LOXL2, LPL, LRCH1, LRCH2, LRCOL1, LRP12, LRP4, LRRC17, LRRC32, LRRC38, LRRC4, LRRC49, LRRC4B, LRRC4C, LRRC55, LRRC73, LRRC75A, LRRIQ1, LRRK1, LRRK2, LRRN4CL, LSAMP, LUM, LY6K, LY96, LYPD6, LYPD6B, LYSMD2, LZTS3, MADD, MAFB, MALRD1, MAML3, MAMSTR, MAOA, MAP2, MAP3K6, MAP6, MAP7, MAPK8IP1, MAPRE2, MAPT, MARCHF2, MARCHF4, MARK1, MARVELD3, MAST3, MATK, MATN3, MCF2, MCOLN2, MCOLN3, MEGF10, MEGF6, MEIS3, MESP2, MEST, METTL15, METTL24, METTL27, MFAP3L, MFAP4, MFSD2A, MGAT3, MGAT5B, MGLL, MGST2, MICAL2, MICB, MID1, MID2, MLKL, MMP16, MMP19, MMP3, MNMIP1, MOCS1, MPP4, MPPED2, MRAP2, MRPS31, MS4A8, MSANTD3-TMEFF1, MSI1, MSMO1, MSRB2, MSRB3, MSX1, MSX2, MTCH2, MTCL1, MTHFD1L, MTNR1A, MTSS1, MTUS1, MVB12B, MVD, MYCL, MYCN, MYEOV, MYH13, MYL9, MYLK, MYO16, MYO1B, MYO1E, MYO5B, MYORG, MYPN, N4BP2L1, NAA16, NAALAD2, NALCN, NALF2, NAP1L3, NAT10, NAXD, NBEA, NCAM1, NCEH1, NCK2, NCKAP1L, NCR3LG1, NCS1, NDNF, NDST3, NDST4, NDUFS3, NEBL, NECAB1, NEDD9, NEFH, NEK3, NES, NETO1, NFAM1, NFATC4, NFKB1, NFKBIB, NGF, NID2, NIPAL1, NKX2-2, NKX6-1, NLRP11, NLRP6, NMNAT2, NMT2, NNMT, NOL3, NOS1, NOTCH3, NOVA1, NPAS1, NPNT, NPR1, NPR2, NPTX2, NPY, NPY1R, NR3C2, NR4A2, NR4A3, NRAP, NRIP1, NRN1, NRP2, NRXN3, NSG1, NSUN7, NT5DC1, NTM, NTRK1, NTRK2, NTSR1, NUAK1, NUAK2, NUDT10, NUFIP1, NUP160, NUP210, NWD1, NXN, NYNRIN, OCEL1, ODAD1, ODAD2, OGFRL1, OLFML2A, OLFML3, OMG, ONECUT2, OPCML, OPN3, OPRD1, OPRL1, OR10G2, ORAI3, OSR1, OTOGL, OXER1, P2RY12, PACC1, PACSIN3, PALLD, PALM2AKAP2, PALS1, PAOX, PAPSS2, PAQR5, PARD3B, PARM1, PARP3, PARVA, PATL2, PAX1, PAX6, PCBP4, PCCA, PCDH1, PCDH12, PCDH17, PCDH18, PCDH19, PCDH20, PCDH8, PCDH9, PCDHAC1, PCDHAC2, PCDHGB7, PCDHGC5, PCGF5, PCID2, PCNX2, PCOLCE, PCSK6, PCYT1B, PDE1A, PDE3A, PDE3B, PDE6A, PDE7B, PDGFD, PDHX, PDK3, PDLIM1, PDPN, PDYN, PDZD2, PELI2, PENK, PER2, PER3, PEX16, PEX5L, PGLYRP2, PGM1, PHACTR2, PHACTR3, PHF21A, PHF21B, PI15, PIBF1, PID1, PIK3R5, PINLYP, PIP4P2, PIPOX, PITX2, PKDREJ, PKHD1, PKNOX2, PKP2, PLA2G4A, PLAAT4, PLAC1, PLAG1, PLAGL1, PLAU, PLCB1, PLCB4, PLCG2, PLCXD3, PLD5, PLEKHA6, PLEKHA7, PLEKHG1, PLEKHG3, PLEKHS1, PLK2, PLS1, PLSCR4, PLXNA1, PLXNA2, PMEPA1, PNMA3, PNOC, PODN, PODXL, POGLUT2, POLN, POLR3C, POPDC3, POU2AF3, POU3F1, POU4F1, POU4F2, PPARGC1B, PPFIBP2, PPIC, PPM1E, PPM1J, PPM1L, PPP1R14C, PPP1R17, PPP1R1B, PPP2R5B, PPP4R4, PRAME, PRDM11, PRDM13, PRDM5, PREX2, PRKAA2, PRKAR2B, PROCA1, PROCR, PRODH, PROK2, PROSER1, PRR18, PRR32, PRR5L, PRRT2, PRRT4, PRRX1, PRSS12, PRSS16, PSD, PSD3, PSEN2, PSMB9, PSMC3, PSTPIP2, PTGDS, PTGFRN, PTGR1, PTH1R, PTHLH, PTPDC1, PTPMT1, PTPN3, PTPRE, PTPRG, PTPRJ, PTPRU, PTX3, PXDC1, PXMP4, PYGO1, QNG1, QRFPR, QSER1, RAB11FIP4, RAB15, RAB20, RAB39A, RAB3A, RAB3IL1, RABAC1, RAC2, RAD9B, RAI14, RALGPS2, RAP2A, RASA3, RASA4B, RASAL2, RASAL3, RASGEF1B, RASGRF2, RASL10B, RAX, RBFOX1, RBM20, RBP1, RBP7, RBPMS, RCAN1, RCN1, RCN3, RECK, REEP1, RELL1, RET, RFTN1, RGMA, RGS17, RGS18, RGS20, RGS4, RGS7BP, RHBDL1, RHEBL1, RHOBTB1, RHOD, RIMBP2, RIMBP3C, RIMS3, RIN3, RIOX2, RNASEH2B, RNF141, RNF144A, RNF144B, RNF150, RNF175, ROR1, ROR2, RP1, RPH3A, RPP40, RPS6KA2, RRAGD, RRS1, RSPO2, RSPO3, RTBDN, RTL5, RTN1, RTN2, RTN4R, RUBCNL, RUNDC3A, RUNX1T1, RYR2, S100A10, S100A16, S1PR1, S1PR5, SALL1, SAMD13, SAMD4A, SAMD5, SAMD9, SAMD9L, SAPCD1, SATB1, SBSPON, SCAND3, SCARA3, SCD5, SCHIP1, SCMH1, SCN1A, SCN1B, SCN2A, SCN3B, SCNN1B, SDC3, SDK2, SDS, SEC16B, SECTM1, SEMA4D, SEMA5B, SEMA6A, SERINC5, SERP2, SERPINB1, SERPINB9, SERPINE3, SERPINF1, SERPING1, SERTAD4, SESN3, SESTD1, SETBP1, SEZ6, SEZ6L, SEZ6L2, SFMBT2, SFRP2, SGIP1, SGMS2, SGPP2, SH2D1B, SH2D2A, SH3BGRL2, SH3KBP1, SHISA7, SHOX2, SHROOM2, SHROOM3, SIAH3, SIPA1L2, SIPA1L3, SIRPB2, SIX3, SKAP2, SLAMF1, SLC12A6, SLC15A2, SLC16A10, SLC16A12, SLC16A13, SLC16A14, SLC16A4, SLC16A9, SLC17A5, SLC17A7, SLC22A23, SLC22A31, SLC22A4, SLC25A15, SLC25A27, SLC25A30, SLC2A13, SLC34A3, SLC35C1, SLC35F1, SLC35F3, SLC35F6, SLC37A1, SLC38A1, SLC38A4, SLC39A13, SLC39A8, SLC40A1, SLC44A5, SLC45A3, SLC49A3, SLC6A15, SLC7A11, SLC7A2, SLC7A3, SLC8A2, SLC9A5, SLCO3A1, SLIT2, SLITRK3, SLITRK5, SLITRK6, SMIM43, SMOX, SMPDL3A, SMR3B, SNAI3, SNCA, SNTB1, SOBP, SOCS1, SORBS2, SORCS1, SOSTDC1, SOWAHB, SOX1, SOX11, SOX9, SP100, SP140L, SP6, SP9, SPAG4, SPARCL1, SPATA1, SPATA6, SPATS1, SPHKAP, SPINT2, SPRY1, SPRYD7, SPTB, SPTBN2, SPTBN4, SRGN, SRPX2, SSC5D, SSTR1, SSX2, SSX3, ST3GAL1, ST3GAL6, ST6GALNAC2, ST6GALNAC3, ST8SIA4, ST8SIA5, STEAP1, STEAP2, STEAP3, STK24, STMN4, STON2, STOX2, STPG3, STRA6, STRIP2, STYK1, SUCLA2, SUCNR1, SUGT1, SULT1B1, SULT1E1, SUOX, SUSD2, SUSD5, SUSD6, SYBU, SYK, SYN3, SYNDIG1, SYNPR, SYP, SYT17, SYT4, SYT6, SYTL5, TAC1, TAFA2, TANC1, TAP1, TBC1D10C, TBC1D12, TBC1D26, TBC1D8B, TBX1, TBX20, TBX3, TBX5, TCERG1L, TCF7, TCF7L1, TCIM, TCL1B, TCP11L1, TDRP, TENM3, TESK2, TEX30, TEX36, TFAP2B, TGDS, TGFB2, TGFBI, TGFBR3, THSD7A, TIAM1, TIMP1, TIMP3, TIMP4, TINCR, TLCD3B, TLE1, TLN2, TLR2, TLR3, TLR6, TLX2, TMC5, TMEFF1, TMEFF2, TMEM108, TMEM117, TMEM119, TMEM132B, TMEM145, TMEM151A, TMEM151B, TMEM171, TMEM176A, TMEM176B, TMEM178B, TMEM198, TMEM200A, TMEM216, TMEM229A, TMEM35A, TMEM38A, TMEM54, TMEM65, TMEM71, TMEM72, TMOD2, TMSB4X, TMT1A, TMTC2, TNC, TNFAIP2, TNFAIP3, TNFRSF18, TNFRSF21, TNFRSF4, TNFRSF9, TNIP3, TNNT2, TOP1, TP53AIP1, TP53I11, TP63, TPBG, TPCN1, TPK1, TPM1, TPPP, TPSG1, TPT1, TRAF6, TRAM1L1, TRAM2, TRIM21, TRIM34, TRIM44, TRIM47, TRIM54, TRIM6, TRIQK, TRPC1, TSC22D1, TSHZ1, TSHZ2, TSHZ3, TSPAN11, TSPAN12, TSPAN13, TSPAN15, TSPAN18, TSPAN2, TSPAN8, TSPAN9, TSPEAR, TSPOAP1, TTC23L, TTC9, TTLL11, TUBA8, TUBB4A, TUFT1, TWIST1, TXNIP, TXNRD2, TXNRD3, UBA7, UBASH3B, UCHL3, UFM1, UNC13D, UNC5B, UNC5C, UNC79, UNC80, UNCX, UPRT, UTS2, VANGL2, VCAM1, VCAN, VIPR1, VPS36, VSIG10L, VSNL1, VSTM2L, VWA5A, VWA8, VWCE, WARS1, WASF1, WASF3, WDR17, WDR86, WIPF1, WNK2, WNT10A, WNT11, WNT5B, WT1, WWC1, XK, XPNPEP2, YBX2, YPEL5, ZBTB18, ZCCHC12, ZDBF2, ZEB1, ZFPM2, ZHX2, ZIC1, ZIC3, ZIC5, ZNF215, ZNF221, ZNF26, ZNF334, ZNF33B, ZNF354C, ZNF408, ZNF423, ZNF438, ZNF469, ZNF486, ZNF501, ZNF536, ZNF560, ZNF573, ZNF582, ZNF607, ZNF608, ZNF660, ZNF665, ZNF677, ZNF680, ZNF799, ZNF804A, ZNF835, ZNF843, ZNRF2, ZRSR2, ZSCAN1
Column: can-24-3452_supplementary_table_s6_suppst6.xlsx-sgKDM6A_1-Unnamed_2

Genes (712): A4GALT, ABCA5, ABCA8, ABCG1, ABI3BP, ABLIM1, ACAT2, ACOX2, ACSL1, ACSM3, ACSS3, ADA2, ADAM19, ADAMTS15, ADCY4, ADGRB2, ADGRD1, ADGRL2, ADORA2A, ADPRHL1, AIG1, AJM1, AKR1C1, AKT3, ALCAM, ALDH1A3, ALDH1L2, ALDH2, ALKBH3, ALX3, ALX4, AMOT, ANGPT1, ANKH, ANKRD1, ANKRD24, ANO5, ANXA3, AOX1, APOBEC3B, ARHGAP26, ARHGAP6, ARHGEF28, ARL14EP, ARMCX3, ARMH4, ARRDC4, ARX, ASL, ASTN1, ATP7B, AUTS2, AXL, B4GALT6, BAIAP3, BCHE, BDKRB2, BDNF, BEND4, BEX2, BHLHA15, BHLHE40, BHLHE41, BMP5, BMP7, BMPR1B, BOC, BORCS7, BRME1, BRSK1, BSN, BST1, BTN3A3, C1QL1, C1QL2, C1orf115, C2CD4A, C6, C7, CABLES1, CACNA1C, CACNA2D4, CACNG8, CALD1, CAMSAP3, CAPN14, CAPN6, CARD11, CARD6, CARMIL1, CAT, CATSPER1, CC2D2A, CCDC149, CCDC181, CCDC183, CCDC3, CCDC80, CCK, CD1D, CD247, CD44, CD55, CD68, CD7, CDH10, CDH6, CDKL2, CDKL5, CEACAM5, CENPVL1, CES4A, CFAP46, CFH, CHN1, CHRDL2, CHRM2, CHRNA9, CHST2, CHST8, CLEC11A, CLGN, CLYBL, CMBL, CNKSR2, CNTN6, CNTNAP2, COL12A1, COL19A1, COL25A1, COL4A1, COL4A2, COL4A5, COL6A2, CPE, CPLX1, CRISPLD1, CRMP1, CROT, CRY2, CRYBA2, CRYBG1, CSDC2, CSMD3, CSRP2, CSTPP1, CTSH, CTSZ, CUX2, CX3CL1, CXCL14, CYB5R2, CYBRD1, CYP19A1, CYP4F11, CYTL1, DAAM1, DAAM2, DACT1, DAW1, DCBLD1, DCDC1, DCHS1, DCLK1, DCN, DDX60L, DENND2B, DEPDC7, DERL3, DHRS2, DISP1, DMBX1, DNAJA4, DNAJC15, DNAJC24, DNASE1L1, DOCK10, DOCK11, DOCK9, DOK5, DOK6, DPYSL5, DRP2, DUSP4, DUSP8, DYNC1I1, DZIP1, EBF1, ECEL1, ECHDC2, EDARADD, EDIL3, EFEMP1, EFHC1, EFNA5, EFNB2, EGFR, EHD3, EIF3M, ELAVL3, ELP4, EMB, ENOX1, ENPP3, ENTPD3, EPAS1, EPHA4, EPHA5, EPHA7, EPHB2, EPSTI1, ERC2, ERRFI1, ESPNL, ESRRB, ETNPPL, EVA1A, EVI2A, FAM110B, FAM110C, FAM110D, FAM114A1, FAM149A, FAM156A, FAM167A, FAM171A1, FAM221A, FAP, FAXC, FBLIM1, FBLN5, FBN2, FBXO3, FCGR2A, FCGRT, FCHSD1, FERMT1, FEV, FHDC1, FIBIN, FILIP1L, FJX1, FLNC, FLT1, FMN1, FMOD, FOXC1, FREM2, FRG2, FRK, FRMD3, FRZB, FSTL4, FZD6, GABRA4, GALNT14, GAS7, GASK1B, GC, GCNT4, GDF10, GDNF, GFOD1, GGACT, GIMAP2, GJA3, GLI1, GLT8D2, GMNC, GMPR, GPC4, GPC6, GRB14, GRIK1, GRIK4, GRIK5, GRIN2C, GRIP1, GRTP1, GSDME, GSG1L, GUCY1A2, HAAO, HACD1, HCAR2, HDAC11, HEYL, HIPK2, HLF, HMGCR, HRK, HS6ST3, HSD17B2, ICAM4, ICAM5, ID1, IFI30, IFTAP, IGDCC4, IGFBP3, IGFBP7, IGSF10, IGSF21, IGSF3, IKZF1, IL22RA1, IL33, IMMP1L, INHBA, INSRR, IRF1, ITGA1, ITGA3, ITGA8, ITGAL, ITGB8, ITIH4, ITPRID1, JADE2, KANK3, KCNA3, KCNF1, KCNS3, KCNT2, KCNV1, KCTD12, KDM4D, KIAA1549L, KIF18A, KIF5A, KLF5, KLHL14, KLK1, KMO, KREMEN2, KRT19, KSR1, LACC1, LANCL3, LARGE2, LBHD1, LCNL1, LDLRAD3, LEF1, LGALS9, LIF, LIMS2, LIPG, LPL, LRP12, LRP1B, LRP4, LRRC17, LRRC37A2, LRRC38, LRRC49, LRRC4B, LRRC4C, LRRC61, LRRK2, LRRN4CL, LSAMP, LURAP1, LY9, MAOA, MAP3K6, MAP3K7CL, MAP6, MAP7, MAPK8IP1, MAPT, MARCHF2, MARCHF4, MARVELD3, MCF2, MCOLN2, MEGF10, MEIS2, MET, METRN, MGST1, MGST2, MICB, MID2, MLC1, MMP16, MPPED2, MRAP2, MSMO1, MSRB2, MSRB3, MTSS1, MTUS1, MVD, MYB, MYO1E, MYO6, MYO7B, MYRF, NAAA, NBEA, NCAM1, NCEH1, NDNF, NDST3, NEBL, NEK3, NETO1, NEU4, NFATC4, NID2, NOS1, NOVA1, NPNT, NPY, NPY1R, NPY5R, NR3C2, NR4A3, NSUN5, NT5DC1, NTNG2, NUAK1, NUP62CL, NWD1, NXPH2, NYAP1, NYNRIN, OGN, OGT, OLFML2B, OPRD1, OSCAR, OSR1, OTOGL, P2RX1, PALLD, PAQR8, PARD3B, PARM1, PARP8, PARVA, PAX6, PCCA, PCDH17, PCDH18, PCDH9, PCDHGA8, PCNX2, PCOLCE, PDE8B, PDHX, PDLIM1, PDLIM3, PDPN, PDYN, PEX5L, PGLYRP2, PGM1, PGR, PHACTR2, PHACTR3, PHF21B, PHLDA3, PINLYP, PIPOX, PKNOX2, PLA2G4C, PLAGL1, PLCB4, PLD5, PLEKHA6, PLEKHG1, PLEKHG4, PLEKHH2, PLIN5, PLK2, PLSCR4, PLVAP, PMEPA1, PNMA8B, POLR3C, POU2AF3, POU4F2, PPARGC1B, PPFIBP2, PPM1E, PPP1R14C, PPP1R17, PRDM11, PRDM5, PRKAR2B, PRKCH, PRKCZ, PROKR1, PRRX1, PSD3, PTHLH, PTN, PTPMT1, PTPN3, PTPRE, PTPRN2, PTX3, PXDC1, PYGO1, QNG1, RAB39B, RAB3A, RAC2, RAI14, RAP1GAP, RASA3, RASGRF2, RASL10B, RASSF5, RAX, RBM20, RBP1, RBP7, RCN1, RCN3, RELB, RET, RETREG1, RFTN1, RGMA, RGS17, RGS18, RGS20, RHOD, RHOJ, RIMBP3C, RIMS3, RIN3, RNF125, RNF150, RNF175, RNF212, ROR1, ROR2, RSPO2, RTN1, RTN4R, RUNDC3A, RUNX1T1, S100A10, S1PR1, S1PR5, SATB1, SCAND3, SCD5, SCNN1B, SCX, SDC2, SDC3, SDF2L1, SDS, SECTM1, SERPINB1, SERPINB9, SERPINF1, SERPING1, SERTAD4, SESN3, SETBP1, SEZ6, SEZ6L, SGIP1, SH2D1B, SH2D2A, SH3TC1, SHISA2, SHROOM2, SHROOM3, SIPA1L2, SLAMF1, SLC16A4, SLC17A5, SLC18A3, SLC22A23, SLC27A3, SLC2A13, SLC30A3, SLC38A1, SLC38A4, SLC49A3, SLC6A15, SLC7A2, SLC7A3, SLITRK6, SMOX, SNTB1, SOBP, SOHLH2, SORL1, SOSTDC1, SOX1, SOX18, SP100, SP140L, SP9, SPARCL1, SPATS2L, SPMIP4, SPRY1, SRGAP2B, SSC5D, SSTR1, ST3GAL6, ST6GALNAC2, ST8SIA5, STMN4, STON1, STON2, STOX2, STPG3, STRA6, SUCNR1, SULF1, SUSD2, SV2C, SYCP2L, SYK, SYNPO, SYNPR, SYT17, SYT4, TAFA2, TANC1, TBC1D4, TCEAL4, TCP11L1, TENM4, TENT5C, TEX36, TGFB2, TGFBR3, TGM2, THSD4, TIMP1, TIMP3, TIMP4, TINCR, TK1, TLN2, TLR2, TLR3, TLX1, TLX2, TMEM119, TMEM176B, TMEM198, TMEM200A, TMEM216, TMEM229A, TMEM63C, TMSB4X, TMT1B, TMTC1, TMTC2, TNC, TNIP3, TPPP, TPSG1, TRAF6, TRAM2, TRDN, TRIM44, TRIM47, TRPM2, TRPM8, TSC22D1, TSHZ1, TSHZ2, TSHZ3, TSPAN12, TSPAN13, TSPAN15, TSPAN18, TSPAN2, TSPAN8, TSPEAR, TTC39A, TTC9, TTLL11, TUBA8, UBA7, UBASH3B, UNC13A, UNC5D, UNCX, VANGL2, VARS2, VCAM1, VCAN, VMO1, VSTM2L, WIPF1, WLS, XPNPEP2, ZDBF2, ZDHHC14, ZEB1, ZHX2, ZIC3, ZNF154, ZNF26, ZNF486, ZNF680, ZNF804A, ZNF853
Column: can-24-3452_supplementary_table_s6_suppst6.xlsx-sgKDM6A_2-Unnamed_2

Genes (406): ABCA5, ABCG1, ACAT1, ACKR3, ACRBP, ACTA2, ADAMTS15, ADAP1, ADAT2, ADGRA1, ADGRB3, ADGRD1, ADM, AKAP12, AKR1C2, AKT3, ALDH1A1, AMER2, AMOT, ANO9, AOC2, AP1S2, APLN, ARHGAP29, ARK2C, ARMCX2, ASIC3, ASRGL1, ATP6AP1, BCL6B, BGN, BMAL2, BMP1, BMP7, BMPER, BNC1, BOC, C1QL2, C1orf115, C8orf88, CA14, CA8, CADM1, CARMIL1, CCDC87, CCK, CD109, CD79B, CD9, CDH18, CDK2AP2, CDKN2D, CEACAM6, CELF5, CERS6, CGAS, CHP2, CHRM2, CHRNA4, CKAP2L, CMBL, CNTN3, COL1A2, COL25A1, COL3A1, COL6A1, COL6A2, COL6A3, CORO2A, CPQ, CRABP2, CRISPLD1, CRYBG1, CST6, CTSC, CTSH, CTSZ, CXCL10, CXCR4, CXXC5, CYB561, CYB5R2, CYP2U1, DAAM2, DDAH1, DENND2B, DHCR7, DIPK2A, DKK1, DLG2, DMC1, DMXL2, DNAJA4, DNAJC15, DNAJC4, DOK5, DPYSL3, DSP, DYNC1I1, ECHDC2, EED, EFEMP1, EFNA2, EGF, EGR4, EHD2, EHD3, EID3, ELOVL4, EMB, EMCN, EMSY, ENDOD1, ENTPD3, EPHA2, EPHB2, EPOR, ERC2, ETV5, EVI2B, F2RL2, F3, FADS1, FADS2, FAM111A, FAM169A, FAT3, FBLN5, FBN2, FCHO1, FHDC1, FLT1, FLT3, FOXC1, FOXRED1, FRZB, FUCA2, FUNDC1, FUT9, FXYD5, FXYD6, FZD4, FZD6, GAD2, GADL1, GALNT1, GASK1A, GATA3, GCA, GDNF, GLCCI1, GLDC, GPER1, GPRASP1, GPSM2, GRIP2, GSTM3, GVQW3, GZMM, H2AX, HDGFL3, HMGA2, HMGCS1, HOXC12, HTATIP2, HTRA3, HYLS1, IFIH1, IFNLR1, IGFBP2, IGFBP4, IL17D, IL17RD, IL6R, INCENP, INSRR, ISLR2, ITGA4, ITGA6, KALRN, KANK2, KCNH3, KCNQ3, KL, KLF2, KLHL14, KMO, KRABD1, KRT19, LBH, LIN28B, LMO3, LMO7, LRP5, LRRC10B, LRRC17, LRRC32, LRRK2, LTB4R2, MARK1, MCF2L, MCTP1, MDGA1, MEGF10, MEIOB, METRNL, MFAP3L, MGAT3, MGST1, MGST2, MLH3, MMP25, MMRN2, MSX2, MYH9, MYO5A, NAA40, NDST4, NDUFC2-KCTD14, NEFH, NEU4, NEURL1B, NFE2L3, NHSL3, NMI, NPR3, NPY, NPY1R, NPY5R, NRGN, NTRK1, NTRK2, NUDT22, NUP210, OASL, ODAD2, OIP5, PAQR6, PARVB, PAX7, PCDH8, PCOLCE, PCSK7, PDCD1, PDE1A, PDE3A, PDE4D, PDE8B, PDGFRB, PDK3, PDPN, PHF11, PIF1, PINLYP, PIP4P2, PIR, PITX1, PKP2, PLA2G3, PLD3, PNMA8A, POU3F2, PPARGC1B, PPP1R14C, PRG4, PRKAR2B, PRKCA, PROM1, PRPH2, PRRX1, PRSS12, PRTG, PSRC1, PTPRN2, QRFPR, RAB15, RAPGEF5, RBPMS2, RCAN3, RFLNB, RFTN2, RGS17, RIPPLY3, RNF130, RNF212, RSPO3, RTP5, S100P, SBSPON, SC5D, SCN9A, SDK1, SEC16B, SEMA3C, SERPINB1, SERPINF1, SESN3, SETBP1, SH3BGRL2, SHISAL1, SIM2, SIX3, SLC10A4, SLC25A40, SLC29A2, SLC35F1, SLC38A4, SLC43A3, SLC44A2, SLC45A3, SLC6A15, SLCO2B1, SLFN12, SLITRK6, SNAI2, SNTB1, SORL1, SP100, SPA17, SPATA18, SPMIP8, SQOR, SSH3, ST3GAL6, STARD4, STK26, STON2, STOX2, SULT1A2, SUSD1, SUSD5, SYCP2L, SYK, SYNPO, SYNPR, SYT12, TBC1D1, TBC1D12, TBX1, TBX3, TBX5, TDRKH, TESMIN, TGFBI, TGFBR1, THY1, TIAM1, TIMP3, TINF2, TM7SF2, TMC5, TMCO4, TMEFF2, TMEM119, TMEM135, TMEM170B, TMTC1, TNFAIP6, TNFRSF10A, TNNT1, TPBG, TPD52, TPPP, TRIM59, TRIML2, TRPM8, TRPT1, TSHZ3, TSPAN18, TSPAN8, TWIST1, UCP2, UNC5D, UQCC3, VAT1, VEGFB, VSNL1, WDR17, XG, XPNPEP2, ZBTB16, ZC2HC1C, ZDHHC11B, ZNF154, ZNF253, ZNF275, ZNF300, ZNF320, ZNF347, ZNF354C, ZNF382, ZNF439, ZNF471, ZNF607, ZNF608, ZNF660, ZNF665, ZNF671, ZNF675, ZNF677, ZNF724, ZNF730, ZNF736, ZNF790, ZNF804A, ZNF844
Column: can-24-3452_supplementary_table_s6_suppst6.xlsx-sgKDM6B_1-Unnamed_2

Genes (503): AACS, ABCC4, ABHD17C, ABI3, ABI3BP, ACER3, ACKR3, ACRBP, ACTA2, ADAM19, ADAMTS1, ADGRB3, ADGRD1, ADM, AKR1C2, AKT3, AMIGO2, AMOT, AMOTL2, ANKRD1, ANO4, APBA2, APOE, ARG2, ARHGAP29, ARL13B, ARL4C, ASRGL1, ATP5MG, ATP6AP1, AXL, B4GAT1, BCHE, BEND4, BEND7, BGN, BMP7, BOK, C1GALT1, C1QL2, C8orf58, CA8, CADM1, CALD1, CCDC190, CCDC24, CCDC87, CCK, CCS, CCZ1B, CD109, CD163L1, CD40, CD47, CD79B, CD9, CDH18, CDH6, CDK2AP2, CENPF, CEP295, CGAS, CHEK1, CKAP2L, CLDN7, CLU, CMBL, COA4, COL13A1, COL1A1, COL1A2, COL25A1, COL3A1, COL5A1, COL5A3, COL6A2, COL6A3, CORO2A, COX8A, CPA4, CPQ, CREBZF, CRIM1, CRYBG1, CSRP2, CTNNBIP1, CTSC, CTSZ, CXCL12, CXCR4, CYB561, CYTH3, DAAM2, DAB2, DAPL1, DARS1, DCTD, DDAH1, DENND2B, DEPDC1B, DERL3, DHCR7, DIPK2A, DKK1, DLG2, DLX5, DLX6, DMC1, DMXL2, DNAJA4, DNAJC22, DNAJC4, DNALI1, DOCK9, DOK6, DPYSL3, DRD5, DUOX2, DUOXA2, DUSP3, ECHDC2, EED, EFHD1, EFNA2, EGR4, EHD2, EHD3, ELOVL2, ELOVL4, EMB, EMCN, ENDOD1, ENTPD3, EPOR, EXTL1, F2RL2, F3, FADS1, FADS2, FAT3, FAT4, FBLN5, FBN2, FHDC1, FHL2, FLNC, FLT1, FLT3, FMN1, FOXRED1, FREM1, FRZB, FST, FSTL1, FUCA2, FUNDC1, FUT9, FXYD6, FZD4, FZD6, GAD2, GADD45B, GADL1, GALNT1, GARRE1, GASK1A, GATA2, GCA, GCNT4, GDNF, GFOD1, GFRA2, GLB1L2, GLCCI1, GPER1, GPR137B, GPR17, GPSM2, GRIP2, GRM2, GULP1, GVQW3, GZMM, H2AX, H2BC15, HABP4, HAND2, HEATR5A, HEBP2, HECA, HLA-DPB1, HMBS, HMGA2, HMGN2, HMOX1, HOXC10, HSD17B2, HSPA5, HTATIP2, HTRA1, HTRA3, HYLS1, IFIH1, IFIT1, IFNLR1, IGFBP4, IGFN1, IL17D, IL6, IL6R, INCENP, INSRR, INSYN2B, INTS5, IRAK3, ITGA4, ITGA6, ITGB2, JDP2, KALRN, KANK2, KCNH3, KCNV1, KDM2A, KIFC1, KLF2, KRABD1, KSR2, L1CAM, LATS2, LBH, LCMT2, LGALS9C, LIMCH1, LIMS2, LIN28B, LIPG, LMO3, LMO7, LOX, LRAT, LRP5, LRRC10B, LRRC32, LRRC55, LRRK1, LTB4R, LTB4R2, LTBP1, LY6K, LYPD6B, MAFK, MAP3K5, MARCHF4, MARK1, MBNL2, MCOLN2, MED10, MEIOB, MEIS2, METRNL, MGAT3, MGLL, MGST1, MGST2, MKI67, MLH3, MMAB, MPP4, MROH2A, MRPL16, MS4A8, MSRB3, MTCL1, MVD, MYH9, MYO5A, MYOF, MYPN, NAA40, NALF1, NECAB1, NEFH, NEIL3, NEURL1B, NFE2L3, NHSL3, NIPAL3, NMT2, NPIPA8, NPR1, NPTX1, NPY1R, NPY5R, NT5E, NTN4, NTRK1, NTRK2, NUP210, OASL, OGFRL1, OR4A16, OSMR, P2RY11, PALM2AKAP2, PAQR6, PARP8, PARVB, PAX1, PC, PCDH8, PCOLCE, PDCD1, PDE1A, PDE4D, PDGFRB, PDK3, PDP1, PDPN, PEA15, PHACTR3, PIF1, PIM1, PINLYP, PIR, PITX1, PKIA, PLA2G3, PLCXD3, PLD3, PLS1, PLXNA2, PNMA8A, PPARGC1B, PPP1R14B, PPP1R14C, PPP1R3B, PPP4R3B, PRKAR2B, PROM1, PRPH2, PRRX1, PRX, PSRC1, QPRT, RAB15, RAB31, RAB33A, RAPGEF5, RAX, RBM4B, RBP7, RBPMS, RCOR2, RFLNB, RFTN1, RHCG, RHOB, RHOD, RIMKLB, RIPK2, RIPOR3, RIPPLY3, RNASEH2C, RND3, RNF152, RNFT2, RPS6KA1, S100P, SAPCD2, SC5D, SCN9A, SCX, SDHD, SEC16B, SEMA3C, SERPINB1, SERPINF1, SESN3, SETBP1, SGK1, SH3BGRL2, SH3BP4, SHISAL1, SIM2, SLC10A4, SLC16A14, SLC17A7, SLC22A5, SLC29A2, SLC38A2, SLC38A4, SLC39A8, SLC43A3, SLC46A3, SLC6A15, SLCO2B1, SLITRK1, SLITRK6, SMAGP, SMR3B, SNAI2, SNAPIN, SORL1, SOX8, SP100, SP140L, SPA17, SPARC, SPATA18, SPHK1, SPHKAP, SPOCD1, SQOR, SSH3, ST8SIA5, STARD4, STEEP1, STPG1, SUSD2, SV2B, SYDE2, SYK, SYN3, SYNPO, TAF6L, TAGLN, TBC1D1, TBC1D12, TBC1D2, TBX1, TBX3, TBX5, TCEA3, TDRKH, TEKT2, TGFBR1, TGM2, THBS1, THBS2, THEM6, TIMP3, TIRAP, TKFC, TLR3, TM4SF1, TM7SF2, TMC5, TMEM119, TMEM135, TMEM179B, TMEM200A, TMEM218, TMT1A, TMTC1, TNFRSF10A, TNNT1, TP53I11, TPBG, TPD52, TPM1, TRAM2, TRHDE, TRIM38, TRIM59, TRIML2, TRIO, TRPT1, TSHZ3, TSPAN8, TSPYL5, TTC9C, TWIST1, TXNRD2, UBE2QL1, UCP2, UNC5D, UQCC3, UTS2, VASN, VEGFB, WDFY2, WTIP, XG, XPNPEP2, ZC2HC1C, ZDHHC11B, ZNF154, ZNF253, ZNF300, ZNF415, ZNF512B, ZNF560, ZNF622, ZNF660, ZNF665, ZNF677, ZNF724, ZNF736, ZNF761, ZNF844, ZW10, ZYX
Column: can-24-3452_supplementary_table_s6_suppst6.xlsx-sgKDM6B_2-Unnamed_2

Genes (245): AADAT, ABHD13, ADAMTS15, ADAMTS16, ADAMTS6, ADGRA2, ADGRD1, ADORA1, ADORA2A, ADRA1A, AK7, ALX3, ANGPT1, ANO1, ANTXR2, AOPEP, APBB2, ARHGAP26, ARHGAP42, ARHGEF28, ARHGEF3, ARRDC4, ARSJ, ASTN1, AUTS2, BACH2, BMPR1B, BNC2, BOC, CA12, CABLES1, CACNA1C, CACNG5, CALD1, CCDC80, CDC16, CDCA7L, CDH2, CDK18, CDKL5, CELSR1, CFAP46, CHAMP1, CHIC2, CLGN, CLYBL, CNTN5, CNTN6, CNTNAP2, CPB2, CPNE4, CRABP1, CRYAB, CRYBG3, CSDC2, CSTF3, CUX1, CXCL8, CXCR4, DACT1, DCLK1, DEPDC7, DEPP1, DIAPH2, DKK3, DNAH14, DNAJA4, DPYSL3, DRAM1, DRD1, DYNC1I1, EDNRB, EMILIN1, EMILIN3, ENC1, ENOX1, ERC2, ERRFI1, EVX2, F2RL2, FAM124A, FBXL17, FGF1, FHDC1, FILIP1L, FNIP2, FREM2, FSTL4, GABRB1, GADL1, GGACT, GKAP1, GPC4, GPC6, GPM6B, GRIP1, GRP, GUCY1A2, HACD1, HDGFL3, HECW2, HHAT, IGFBP2, IL33, IRF1, ITGA8, ITPR2, KANK4, KCNA2, KCNA3, KCNMA1, KCNT2, KCNV1, KDM6A, KIT, KLHDC8A, LAMA4, LCP1, LEMD1, LGR5, LIG4, LIMCH1, LMO2, LOXL2, LRCH1, LRRC17, LRRC75A, LRRK1, LYPD6, MAP2, MEGF10, MFAP3L, MICAL2, MTHFD1L, MTSS1, MYEOV, MYO16, MYO1B, NAA16, NBEA, NCAM1, NDNF, NEBL, NEDD9, NFAM1, NFKB1, NPTX2, NRAP, NRIP1, NRXN3, NTM, NUP160, OPCML, PCCA, PCDH17, PCDH9, PCDHAC1, PCDHAC2, PCNX2, PDE1A, PDE7B, PDZD2, PENK, PHACTR3, PI15, PKHD1, PLA2G4A, PLCB4, PLCXD3, PLD5, PLEKHG3, PNOC, PRRX1, PSD3, PTPRE, PTPRG, PTPRJ, QNG1, RASA3, RASGRF2, RAX, RBP1, REEP1, RELL1, RGS4, RIMS3, RIOX2, RNF150, ROR1, ROR2, RP1, RPH3A, RPS6KA2, RUBCNL, SBSPON, SCD5, SDC3, SERTAD4, SESN3, SEZ6L, SGIP1, SGPP2, SH3KBP1, SIPA1L2, SLAMF1, SLC22A4, SLC35F1, SLC37A1, SLC39A8, SLC45A3, SLCO3A1, SMR3B, SNTB1, SOSTDC1, SOX1, ST3GAL1, ST6GALNAC3, TAFA2, TCERG1L, TCF7, TCL1B, TCP11L1, TENM3, TEX36, TFAP2B, TGFBI, THSD7A, TLN2, TMEM171, TMEM72, TNC, TNFAIP3, TNIP3, TNNT2, TOP1, TPBG, TRAM2, TSHZ2, TXNRD2, UNC5C, VWA8, WIPF1, ZIC1, ZIC3, ZNF423
Column: can-24-3452_supplementary_table_s6_suppst6.xlsx-EWSR1FLI1-KDM6A-targets_down-EWSR1_FLI1-KDM6A_downregulated_targets_upon_KDM6A_knockout

Genes (46): ADGRB3, AKR1C2, AMER2, BMPER, BOC, CD109, CEACAM6, CHP2, CPQ, CRYBG1, DLG2, DYNC1I1, ERC2, FAT3, FRZB, FUNDC1, GADL1, IL17RD, KMO, LRP5, LRRC17, MEGF10, MLH3, NMI, PAX7, PDE8B, PHF11, PINLYP, PPARGC1B, PRKCA, PROM1, PRRX1, RAPGEF5, RIPPLY3, SBSPON, SIM2, SLC35F1, SPATA18, SYNPR, TMEM135, TNFAIP6, TSPAN8, VSNL1, XG, ZBTB16, ZC2HC1C
Column: can-24-3452_supplementary_table_s6_suppst6.xlsx-EWSR1FLI1-KDM6B-targets_down-EWSR1_FLI1-KDM6B_downregulated_targets_upon_KDM6B_knockout

Paper: PMC12616242 (part 4 of 4)
